Paper: PMC11945751
Gene lists read by software from the paper's tables and supplementary files (Rummagene). Names were converted to human gene symbols, whatever the organism studied; row order is not kept.

Column: pharmaceuticals-18-00414.nxml-Table_2-Formulations; pharmaceuticals-18-00414.nxml-Table_3-Formulations
Genes (8): F8 F5 F3 ATP5PF F9 F7 F2 F10

Column: pharmaceuticals-18-00414.nxml-Table_5-Formulations
Genes (6): F5 F7 F10 ATP5PF F2 F3

Column: pharmaceuticals-18-00414.nxml-Table_7-Formulations
Genes (5): F10 F8 F9 ATP5PF F7
